Paper: PMC6053487
Gene lists read by software from the paper's tables and supplementary files (Rummagene). Names were converted to human gene symbols, whatever the organism studied; row order is not kept.

Column: Data_Sheet_1.xls-Supplementary_Table_S1-Supplementary_Table_S1_Oncogenes_and_tumour_supressor_genes_contained_in_Ion_Ampliseq_Comprehensive_Cancer_Panel
Caption: Supplementary Table **S10**  Recurrent mutation site of WHSC1 in different cancers  Click here for additional data file
Genes (51): ABL1 ABL2 ACVR2A ADAMTS20 ADGRB3 AFF1 AFF3 AKAP9 AKT1 AKT2 AKT3 ALK APC AR ARID1A ARID2 ARNT ASXL1 ATF1 ATM ATR ATRX AURKA AURKB AURKC AXL BAP1 BCL10 BCL11A BCL11B BCL2 BCL2L1 BCL2L2 BCL3 BCL6 BCL9 BCR BIRC2 BIRC3 BIRC5 BLM BLNK BMPR1A BRAF BRD3 BRIP1 BTK BUB1B CARD11 CBL KNL1

Column: Data_Sheet_1.xls-Supplementary_Table_S1-Unnamed_1
Caption: Supplementary Table **S10**  Recurrent mutation site of WHSC1 in different cancers  Click here for additional data file
Genes (51): CCND1 CCND2 CCNE1 CD79A CD79B CDC73 CDH1 CDH11 CDH2 CDH20 CDH5 CDK12 CDK4 CDK6 CDK8 CDKN2A CDKN2B CDKN2C CEBPA CHEK1 CHEK2 CIC CKS1B CMPK1 COL1A1 CRBN CREB1 CREBBP CRKL CRTC1 CSF1R CSMD3 CTNNA1 CTNNB1 CYLD CYP2C19 CYP2D6 DAXX DCC DDB2 DDIT3 DDR2 DEK DICER1 DNMT3A DPYD DST EGFR EML4 EP300 EP400

Column: Data_Sheet_1.xls-Supplementary_Table_S1-Unnamed_2
Caption: Supplementary Table **S10**  Recurrent mutation site of WHSC1 in different cancers  Click here for additional data file
Genes (51): AMER1 EPHA3 EPHA7 EPHB1 EPHB4 EPHB6 ERBB2 ERBB3 ERBB4 ERCC1 ERCC2 ERCC3 ERCC4 ERCC5 ERG ESR1 ETS1 ETV1 ETV4 EXT1 EXT2 EZH2 FANCA FANCC FANCD2 FANCF FANCG FAS FBXW7 FGFR1 FGFR2 FGFR3 FGFR4 FH FLCN FLI1 FLT1 FLT3 FLT4 FN1 FOXL2 FOXO1 FOXO3 FOXP1 FOXP4 FZR1 G6PD GATA1 GATA2 GATA3 GDNF

Column: Data_Sheet_1.xls-Supplementary_Table_S1-Unnamed_3
Caption: Supplementary Table **S10**  Recurrent mutation site of WHSC1 in different cancers  Click here for additional data file
Genes (51): ADGRA2 ADGRL3 CILK1 GNA11 GNAQ GNAS GRM8 GUCY1A2 HCAR1 HIF1A HLF HNF1A HOOK3 HRAS HSP90AA1 HSP90AB1 IDH1 IDH2 IGF1R IGF2 IGF2R IKBKB IKBKE IKZF1 IL2 IL21R IL6ST IL7R ING4 IRF4 IRS2 ITGA10 ITGA9 ITGB2 ITGB3 JAK1 JAK2 JAK3 JUN KAT6A KAT6B KDM5C KDM6A KDR KEAP1 KIT KLF6 KRAS LAMP1 LCK LIFR

Column: Data_Sheet_1.xls-Supplementary_Table_S1-Unnamed_4
Caption: Supplementary Table **S10**  Recurrent mutation site of WHSC1 in different cancers  Click here for additional data file
Genes (50): KMT2A KMT2C LPP LRP1B LTF LTK MAF MAFB MAGEA1 MAGI1 MALT1 MAML2 MAP2K1 MAP2K2 MAP2K4 MAP3K7 MAPK1 MAPK8 MARK1 MARK4 MBD1 MCL1 MDM2 MDM4 MEN1 MET MITF MLH1 MLLT10 MMP2 MN1 MPL MRE11 MSH2 MSH6 MTOR MTR MTRR MUC1 MUTYH MYB MYC MYCL MYCN MYD88 MYH11 MYH9 NBN NCOA1 NCOA2

Column: Data_Sheet_1.xls-Supplementary_Table_S1-Unnamed_5
Caption: Supplementary Table **S10**  Recurrent mutation site of WHSC1 in different cancers  Click here for additional data file
Genes (51): NCOA4 NF1 NF2 NFE2L2 NFKB1 NFKB2 NIN NKX2-1 NLRP1 NOTCH1 NOTCH2 NOTCH4 NPM1 NRAS NSD1 NTRK1 NTRK3 NUMA1 NUP214 NUP98 PAK3 PALB2 PARP1 PAX3 PAX5 PAX7 PAX8 PBRM1 PBX1 PDE4DIP PDGFB PDGFRA PDGFRB PER1 PGAP3 PHOX2B PIK3C2B PIK3CA PIK3CB PIK3CD PIK3CG PIK3R1 PIK3R2 PIM1 PKHD1 PLAG1 PLCG1 PLEKHG5 PML PMS1 PMS2

Column: Data_Sheet_1.xls-Supplementary_Table_S1-Unnamed_6
Caption: Supplementary Table **S10**  Recurrent mutation site of WHSC1 in different cancers  Click here for additional data file
Genes (51): POT1 POU5F1 PPARG PPP2R1A PRDM1 PRKAR1A PRKDC PSIP1 PTCH1 PTEN PTGS2 PTPN11 PTPRD PTPRT RAD50 RAF1 RALGDS RARA RB1 RECQL4 REL RET RHOH RNASEL RNF2 RNF213 ROS1 RPS6KA2 RRM1 RUNX1 RUNX1T1 SAMD9 SBDS SDHA SDHB SDHC SDHD SEPTIN9 SETD2 SF3B1 SGK1 SH2D1A SMAD2 SMAD4 SMARCA4 SMARCB1 SMO SMUG1 SOCS1 SOX11 SOX2

Column: Data_Sheet_1.xls-Supplementary_Table_S1-Unnamed_7
Caption: Supplementary Table **S10**  Recurrent mutation site of WHSC1 in different cancers  Click here for additional data file
Genes (52): NSD2 SRC SSX1 STK11 STK36 SUFU SYK SYNE1 TAF1 TAF1L TAL1 TBX22 TCF12 TCF3 TCF7L1 TCF7L2 TCL1A TET1 TET2 TFE3 TGFBR2 TGM7 THBS1 TIMP3 TLR4 TLX1 TNFAIP3 TNFRSF14 TNK2 TOP1 TP53 TPR TRIM24 TRIM33 TRIP11 TRRAP TSC1 TSC2 TSHR UBR5 UGT1A1 USP9X VHL WAS WRN WT1 XPA XPC XPO1 XRCC2 ZNF384 ZNF521

Column: Data_Sheet_1.xls-Supplementary_Table_S2-Unnamed_1
Caption: Supplementary Table **S10**  Recurrent mutation site of WHSC1 in different cancers  Click here for additional data file
Genes (32): ARID1A ARID2 ATR ATRX CSMD3 EP300 ERBB3 ESR1 FBXW7 FGFR2 GRM8 LRP1B MLLT10 NCOA1 NCOA2 NF1 NSD2 PAX3 PIK3CA PIK3R1 PPP2R1A PTCH1 PTEN PTGS2 PTPRD RUNX1T1 SGK1 SYNE1 THBS1 TNFAIP3 TP53 USP9X

Column: Data_Sheet_1.xls-Supplementary_Table_S4-Unnamed_7
Caption: Supplementary Table **S10**  Recurrent mutation site of WHSC1 in different cancers  Click here for additional data file
Genes (16): BLM ERCC2 ERCC3 ERCC4 FANCA FANCF FANCG MRE11 MSH2 MSH6 PMS1 RAD50 RECQL4 WRN XPA XPC

Column: Data_Sheet_1.xls-Supplementary_Table_S5-Unnamed_5
Caption: Supplementary Table **S10**  Recurrent mutation site of WHSC1 in different cancers  Click here for additional data file
Genes (133): ABL1 ABL2 ACVR2A ALK AMER1 APC ARID1A ARID2 ASXL1 ATM ATR ATRX BCL10 BCL6 BIRC3 BMPR1A BRIP1 CARD11 CBL CDC73 CDK12 CDK6 CDKN2A CRBN CREBBP CSF1R CTNNB1 CYLD DCC DDR2 EP300 ERBB2 ERBB3 ERBB4 ERCC2 ERCC3 ERCC5 ESR1 EXT1 EXT2 EZH2 FANCA FANCD2 FAS FBXW7 FGFR1 FGFR2 FGFR3 FGFR4 FLCN FLT1 FN1 FOXO1 GATA3 GNAQ HNF1A IKZF1 IRF4 IRS2 ITGA9 JAK1 JAK2 JAK3 KAT6B KDM5C KDM6A KDR KEAP1 KIT KLF6 KMT2A KMT2C KRAS MAP2K1 MAP2K2 MAP2K4 MAPK1 MEN1 MMP2 MRE11 MSH2 MSH6 MTOR MUTYH MYB MYCN MYH11 NF1 NFE2L2 NOTCH1 NOTCH2 NOTCH4 NSD1 NSD2 NUP98 PALB2 PAX5 PBRM1 PDGFRA PHOX2B PIK3C2B PIK3CA PIK3CB PIK3CD PIK3R1 PIK3R2 PLCG1 POT1 PPARG PPP2R1A PTCH1 PTEN PTPN11 RB1 ROS1 RUNX1 RUNX1T1 SETD2 SF3B1 SMARCA4 SMARCB1 TAF1 TCF12 TET2 TP53 TRRAP TSC1 TSC2 TSHR UBR5 WRN XPC XPO1

Column: Data_Sheet_1.xls-Supplementary_Table_S6-Unnamed_7
Caption: Supplementary Table **S10**  Recurrent mutation site of WHSC1 in different cancers  Click here for additional data file
Genes (11): ARID1A CTNNA1 CTNNB1 FBXW7 FGFR2 KRAS PIK3CA PIK3R1 PPP2R1A PTEN TP53

Column: Data_Sheet_1.xls-Supplementary_Table_S7-Unnamed_7
Caption: Supplementary Table **S10**  Recurrent mutation site of WHSC1 in different cancers  Click here for additional data file
Genes (11): ARID1A CTNNB1 FBXW7 FGFR2 KRAS PIK3CA PIK3R1 PIK3R2 PPP2R1A PTEN TP53

Column: Data_Sheet_1.xls-Supplementary_Table_S8-Unnamed_7
Caption: Supplementary Table **S10**  Recurrent mutation site of WHSC1 in different cancers  Click here for additional data file
Genes (24): ERBB3 ESR1 G6PD GNAQ GNAS HSP90AA1 KRAS MAP2K2 MAPK1 MMP2 MYC NCOA1 NCOA2 NSD2 PIK3CA PIK3CB PIK3CD PIK3CG PIK3R1 PRKDC PTCH1 PTGS2 RAF1 THBS1

Column: Data_Sheet_1.xls-Supplementary_Table_S9-Unnamed_7
Caption: Supplementary Table **S10**  Recurrent mutation site of WHSC1 in different cancers  Click here for additional data file
Genes (19): ERBB3 ESR1 GNAQ JUN KRAS MAP2K1 MMP2 MYC NCOA1 NCOA2 NSD2 PIK3CA PIK3CB PIK3CD PIK3CG PIK3R1 PIK3R2 PRKDC PTCH1

Column: fphar-09-00750.nxml--Gene
Caption: Table **2**  Classification of somatic alterations in PTEN, PIK3CA, ARID1A, ERBB3, GNAS, PIK3R1, and WHSC1 genesPTENPIK3CAARID1AERBB3GNASPIK3R1WHSC1
Genes (7): ARID1A ERBB3 GNAS NSD2 PIK3CA PIK3R1 PTEN
